Paper: PMC9634486
Source: Rummagene, which extracts columns of genes from supplementary tables. Genes are given as human symbols even where the study used another organism, and not in the table's order.

Column: fsurg-09-985034.nxml--Cell_type
Caption: Immune cells within the tumor microenvironment (TME) play important roles in tumorigenesis (**4**)  Correlation analysis between BAIAP2L2 and gene markers of immune cells in GEPIA (31)TumorRB cellCD20 (MS4A1)CD21 (CR2)CD22CD23CD24CD40CD72CD79aCD138CD8+ T cellCD8BTfhCXCR5ICOST cell (general)Th1STAT4STAT1CD94 (KLRD1)IL12RB2IL27RATh2STAT6CD184 (CXCR4)CD194 (CCR4)Th9TNFTh17IL23RCD161 (KLRB1)Th22TregFOXP3CCR8CD127 (IL7R)TGFB1Exhausted T cellTIM-3 (HAVCR2)CTLA4LAG3M1 MacrophageCOX2 (PTGS2)INOS (NOS2)M2 MacrophageMRC1VSIG4MS4A4ATAMsIL10CD68MonocyteCD14NK cellCD7NeutrophilCD11b (ITGAM)CD15 (FUT4)CCR7MPODCsCD141HLA-DPB1HLA-DRATHBDNRP1ITGAX
Genes (35): SDC1, MRC1, STAT6, TNF, CD72, CD22, CTLA4, IL27RA, FCER2, CXCR5, MS4A4A, MPO, NRP1, ITGAX, CD7, CD40, ICOS, IL10, TGFB1, HLA-DPB1, FOXP3, LAG3, CD14, CCR8, THBD, STAT4, CD24, CD8B, STAT1, IL12RB2, IL23R, VSIG4, CCR7, HLA-DRA, CD68
